Source: Rummagene, which extracts columns of genes from supplementary tables. Genes are given as human symbols even where the study used another organism, and not in the table's order.

Genes (45): MTFP1 ZMIZ1 PFKFB4 POLR1E CPT2 SRSF9 SNX5 UFD1 MCCC1 RBM39 TRAF4 PPP1CA TPT1 SAFB POLR2D AATF GRWD1 LOC128706666 PHF5A OTUB1 CHD4 PPP5C RNASET2 VAPB PEX19 BUB1 WDR48 AAGAB EIF3I IARS1 MLST8 NAGPA UROD PSMD4 FXR1 PSMB5 EIF4A1 DBNL PUF60 CDK7 SART1 ACADM AKR1A1 PLCXD2 PON2
Column: 41421_2021_337_MOESM3_ESM.xlsx-ORF47_intensity-Unnamed_3
Caption: of the products translated from the ncORFs identified above (Fig. 1a and Supplementary Fig. **S3**)  Supplementary Data S3. Novel peptides

Genes (44): EIF4A1 NAGPA PPP1CA BUB1 SAFB MTFP1 TRAF4 CDK7 ZMIZ1 PFKFB4 PHF5A PEX19 UROD PUF60 CHD4 VAPB AATF CPT2 IARS1 EIF3I ACADM PSMD4 POLR1E SNX5 PPP5C PLCXD2 MCCC1 UFD1 GRWD1 PSMB5 RNASET2 PON2 SART1 RBM39 OTUB1 AAGAB WDR48 POLR2D DBNL MLST8 TPT1 FXR1 AKR1A1 SRSF9
Column: 41421_2021_337_MOESM3_ESM.xlsx-ORF47_intensity-Unnamed_4
Caption: of the products translated from the ncORFs identified above (Fig. 1a and Supplementary Fig. **S3**)  Supplementary Data S3. Novel peptides

Genes (492): KRT8 RELT ZDHHC16 PTP4A2 SF1 PCNT HSD17B11 HMGCR ZNF101 CDK7 ABRAXAS1 NUB1 CDC42 E2F6 RPS25 WAC ASGR2 CTSV NGLY1 NF2 CD55 PPM1F NDRG4 CCDC88A DMTF1 RPL6 POLDIP3 PTMA FGG STX3 NME1 CHD1 PIK3R1 SIRT2 SRSF2 ABCF3 SLC3A2 PSMD8 CYP51A1 CLTC FTH1 DISC1 NRP1 ACTR3 ATXN3 RPL13A SSB PPIH CYBA EPHA5 LUC7L2 LSM4 SCAMP1 ATXN2 CCZ1 GET1-SH3BGR CDCA8 LRP1 FAM3A FBXO17 PHYH NONO ITGB1BP1 KARS1 INTS9 CLK1 RBM26 CUX1 FAM177A1 HKDC1 GATB FAM171A1 OPA1 VAPA MAPK12 SLMAP UBAP2 RTEL1 ERBIN RAPH1 MIS12 USF3 FANCG TRANK1 SUCLA2 FBXO34 OS9 UGT2B11 RPS3A NR1H3 MYO18A KLC4 MCM5 RNF44 SYNRG ZC3H18 ARFGAP1 C18orf32 ZNF280D HERPUD1 CAP1 KPNB1 RPL15 SOCS4 EFTUD2 CDC25B INCENP YJU2B MON2 TSN MEF2A HAUS7 RPL10 BCOR CNOT9 H1-10 SRA1 UBTF CALU NSD2 PASK CBS RPP14 MATR3 USH1C MRPS18A NSRP1 NUDT6 TUBB SPIN1 CDH1 SLC43A3 PCMTD1 TNFRSF9 SDHA RPL23A GCLC COX4I1 NADK SMIM30 TBCEL DRG2 MRPS24 CAPN2 KLHDC2 CEP76 APLP2 HIC2 RPL28 AMACR TFG ZSCAN25 KLC1 SBNO1 SNX14 BTG1 SIRT6 IPO5 OGG1 TRAF3 RPS29 ZW10 DAXX NDUFA7 COL9A3 LYN EXOC7 KDM5B FKBP2 SMAD2 PFKM CADM1 ACAD9 CAPN1 GIGYF1 CAMTA1 AP2B1 IFI30 USP39 ZNF787 YLPM1 ATP11A PIGN SLC25A11 HMGB1 WASF1 EDIL3 PTBP2 CREBZF SEC16A TP53I3 GSDMD COX7A2 ZC3H14 RBM12B SNX6 TJP1 PAH HNRNPH3 C19orf12 ADD1 KCNK6 IGF2BP2 YWHAE METTL23 MAN1B1 CHST9 AKR1C2 ZNF780A TMCO6 BRD8 SLC35A2 E2F4 CEP97 CHLSN PARK7 MAP3K21 ZNF347 PGAM4 SCRN3 HNRNPK MED24 TBL3 AP2S1 LDHA EEF1D B4GALT7 ATG5 PSMA6 HSD17B4 ZNF260 DPY19L3 PSMA7 POGZ ZNF410 CLSTN1 DIABLO LASP1 APOA2 TRIM27 RSF1 ASAP2 DAZAP1 SPINK5 BACH1 ATP2B2 SERP1 RPL21 GULP1 GOLT1B ARAP1 OBSL1 RPL14 NR1H4 RPS7 FN1 TMEM9 LRIF1 NAA25 AP1B1 ASAH2B GOSR2 SPG7 GMPPB ARHGEF1 WASHC2C DHX30 DDX47 CGGBP1 TSNAX KMT5B SNX3 RPL41 PRAG1 MPZL1 UQCC2 SMARCD2 DDC TVP23C KCTD6 OSBPL8 GLDC ZNF215 NUDCD3 ZNF708 XRCC1 MYBL1 NBPF14 NUP37 ADAR FPGS CHCHD4 MAPK9 TRMT11 GDE1 GSK3A STRBP HAUS4 TCF7 RALY CFAP36 NACA RETREG1 SPDYE2B LCA5 LMLN CRY1 ARHGEF10L RBPMS RPS17 CHMP2A PICK1 A1BG SLC29A4 DNMT3B CCT3 SMARCE1 BAX RAD51AP1 DOCK7 GPATCH8 DNTTIP2 WFS1 HYI UBE2I TIRAP CFI CCSAP TRPC1 DNAJB14 PTGES3 ATP6V0C MARK2 HP MCM3 EARS2 MRPL23 TDG ABRAXAS2 NINL TJP2 CDKN3 CHAMP1 NDUFS2 DCTPP1 CRYBG2 ANGPT1 STRN4 QRSL1 THOC1 ARL8B AGTPBP1 PM20D2 HEATR5A TXNRD1 ATP1B3 ARHGDIA UBAP2L MC1R UQCC1 VPS50 ZNFX1 SHTN1 TLE5 TCN2 CHKA PPP1CA PHGDH RRBP1 HSDL2 WDR27 NSA2 GTF3C3 RAVER1 PER2 TMEM259 SPATA20 RBM22 LPIN2 UBQLN1 NR2F1 NCLN ACAD10 CARS1 NOP53 ARRB2 LARP1 NASP FRYL RAPGEF5 UTP6 SEC23IP TGM2 IQSEC1 NHSL1 RPL18 COMMD4 MBNL1 SPATS2 TF RNF167 NPIPA1 CYBC1 SLC7A6 ACAA2 BZW1 MRPL22 CDC40 PLA2G6 MED13L ARID1B XPOT CROCC ITPRID2 GTF2H1 SQLE SF3A2 VRK2 DRC4 GTF2H2C RPS27A ECHDC3 MORC4 ATP2A2 GAB2 RPL7A IDH3B ARPC5 RFX5 PPP1CC ZNF329 ICE1 ALDOA TRIM5 RNF8 RPL36A CNN3 CCDC174 NDUFA11 PGAM5 CSDE1 SACK1G DCDC2 CCT7 SPAG5 CNOT12 PET117 ATP5F1B STUB1 RAD17 CYRIB MARCHF8 CDK13 PPP2R5E PTCH1 SRSF4 DDX5 RBMX ACSL1 MRPL40 GPLD1 RSL1D1 POLR1D MAP2K2 MAP4K4 LYL1 SACM1L KIF1C HSF1 ZMYND11 AMD1 ZNF496 USP24 C5orf15 NPLOC4 XRCC6 AZI2 MYO6 SASS6 IMPDH2 EWSR1 MED15 NSD3 C12orf60 STT3B CGRRF1 PPP1R15A ADI1 SEPTIN9 PRKDC SNAP23 WSB2
Column: 41421_2021_337_MOESM6_ESM.xlsx-Sheet1-gene_name
Caption: downregulated by HBV in RNA-seq and ribosome profiling, respectively (Supplementary Fig. S5b, and Data **S6**)  Supplementary Data S6. DEGs list of RNAseq

Genes (771): PIGZ TBC1D30 CLPTM1L URI1 HEXB MYO19 SMG9 PRPF40A PBXIP1 H2AC8 B3GALT6 THBS4 CPSF7 RPLP2 RPL34 NACC1 INAVA PLXNB1 TCERG1 HABP4 NUP188 SHROOM1 LRCH1 C2orf69 TRAPPC3 FTL TMOD3 SLC71A1 AK2 APH1A DALRD3 SLC44A1 TGFBR2 TP53RK FAM20B CSNK1G2 SCYL2 ARHGEF2 PUSL1 TRIM33 RLF BCL2L12 MED16 PARP6 GHDC NELFB FOXQ1 PEF1 RALGAPB PLCG1 ATP2B1 FOXA3 H2AX SEMA4G EEF2 CSTF1 NDUFC2 PPM1D NKRF SCRIB TMEM140 MMP15 MKLN1 GPX4 PERP LAMP1 C19orf53 CLSTN3 POLR1F NDUFA6 SIN3A HIBADH IPO8 AGRN CS FOXD2 PRR12 DPY19L1 STX12 RBBP4 EIF4EBP1 ITPA RUNDC1 PDE4DIP PDCD11 RCC1 KCTD2 ERCC2 SEL1L3 ECE1 QRICH1 PITPNC1 RTN4RL2 CCDC6 CSK CSE1L CHST13 PBX2 NHSL3 SNRPB PIGS GBF1 CCDC71 RTF2 BAHCC1 GNS COQ5 TAF10 PSMG3 CDX2 DPP3 SEMA4C PRDX4 ANPEP GTSE1 GNG5 SLC35E2B CACHD1 UBE2E3 ZNF296 RPL37A PIAS1 OSTM1 SPTY2D1 DEF8 IFFO2 TNKS2 TM4SF5 COG8 DUSP4 RBP1 NAGS TFE3 RITA1 YEATS4 RPS26 SLC25A20 TMEM220 ATG5 ELP1 LRP3 SGK1 LATS2 MYBBP1A SRXN1 DHX15 AZI2 EDC4 COP1 STT3B ATP13A3 TINF2 SLC6A6 LRIG2 NT5DC3 USP32 LZTR1 DDB1 HINT3 RPL36 NRARP NR0B2 PLXNB2 PRICKLE3 JAGN1 TNPO3 KLF2 PKP2 TIGD5 SLC25A5 UTP18 LRRC58 WASL PCNX3 KLF15 MKRN2 CORO1C THOC3 HDAC4 GRN MLLT11 NFKBIB CHRAC1 ETV4 C9orf40 WDR62 FKBP1C STK24 EMD F8A2 TES ASH2L AFDN SKI CITED2 RNF6 ALKBH7 H4C5 SHANK2 TRAPPC6A SH3PXD2A TUBGCP6 TSPAN3 SASH1 ACSL3 GLTPD2 LSM14A ZNF282 MKRN3 NDFIP1 APOA1 PLOD3 INTS11 MCC POU2F1 GTF2I SLC71A2 TMEM120B PIN1 LGALSL CEP170B MCM3 CAVIN1 DIAPH3 SRP68 TNKS GTPBP1 ZC3HAV1L MSRB1 NET1 ZNRF3 SMARCA1 MGAT5 TEAD1 F11R AMDHD2 SIRT6 DAG1 SERTAD3 TACC3 FKBP11 KLB ESS2 ZNF703 TLCD3A IP6K1 PRELID1 TNFRSF10D OAF SPAG9 RTN4RL1 MRS2 EPHB4 SPATA2L AGPAT5 ARID1A DNPH1 MOGS FEM1A H2AC18 ALAD MZT2A ADGRA3 SLAIN2 NAA30 SLC66A1 KDM6B MPDU1 SKIC2 KCMF1 RNF44 TIMP3 DDX39A CENPA UGDH CNOT9 REXO4 PKN1 LRRC75B RPL37 HACD3 DTYMK GALT CD276 H4C3 ARL4C ADRM1 NSMCE4A SLC25A3 PLAGL2 RPL13A ARHGEF18 CXXC4 NAPRT RBCK1 NDUFB10 YARS1 REST TRAK1 PPP1R11 H2BC9 ZIC1 PSMB3 AGPS SPRY2 RBM10 UTS2R CAV2 ING1 AP1AR LRPPRC LRRC45 RASL11A ADD1 NEK9 SNX6 PEBP1 KIF18B SESN2 RETREG3 ZFTA TMEM177 SYAP1 GPAM MCRIP1 FJX1 RHOF HSD17B12 FBXO45 BCL7C TIPRL CTDNEP1 MBOAT7 WDR73 TMEM175 LRP6 TMEM65 CHST12 KMT2E VAV2 TKT CRK SLC25A24 RAB34 BRAT1 AMACR PRDX5 NDUFB11 C1QBP FBXO10 INTS10 TMT1B ATAD3B KANK4 SMAD4 PTGER4 SP3 NCBP1 SMAD7 RPP25 CDC25B TMEM167A PI4K2B MNX1 NME2 FADD RAB3GAP2 PSMF1 PYURF LIG3 H1-5 KIAA1549 DOLK H1-2 SLC9B2 IPMK AMOTL2 UGCG KCTD10 BCL3 CCDC50 MRI1 PA2G4 ATP1B1 ELFN1 RNASE4 G6PC3 RFFL SLC26A1 ID4 E2F5 ANAPC13 TIMM22 SH3KBP1 YAP1 ZIC2 XKR8 TMEM37 ACOT1 CD320 NFKB1 DPAGT1 TMEM185B PPM1H FBXO17 AIP EPS8L3 POM121 IKBIP AP2A1 PDLIM1 POLRMT FAM174C ANXA11 ARL8B IMP3 MINPP1 ZNHIT2 HDHD5 GMEB2 NOL9 MAIP1 TBL2 INTS2 DIP2A SLC47A1 IGF2 ARHGAP12 LLGL1 ACAP2 PDCD6IP NR2C2AP LZTS3 ELK4 ZNF621 POLD1 PROSER2 DUSP6 HYOU1 JAG1 BIRC6 NOS1AP RPS10 ALDH3A2 RFK CHST3 H2BC17 KDM5A FAM120AOS RNF38 PPP1R15A REEP4 IGFBP4 LRP5 SNTB2 HEXD CLDN23 EHBP1L1 PGAM5 FEZ2 DBF4 UAP1L1 H2AC17 LRRC61 NCAPH2 ACTR10 MYBL2 NUP85 IFT27 CIC PAQR4 LSS CERS6 ZNF689 ATP5PB MEX3B KCTD7 EGLN3 ZER1 ATL3 COG3 FAM20A MAL2 FOXRED2 PEDS1-UBE2V1 GADD45GIP1 NEK2 SMAD3 QDPR ABCC10 GPANK1 ABCB10 PDXP ABT1 LMF2 B4GALT3 MUL1 KPNA6 HSPA4 SCYL1 EXOC4 ATXN7L3 GPC3 FAM32A VCF1 IDH2 ASCC3 TYRO3 CLSTN1 CDC42BPB HSD17B2 RPRD1B RBAK SACK1D INSR FGD1 GAK B4GAT1 MVK TRIM56 TRIM41 MARF1 STARD10 H2AC19 SDHC MBD1 RASSF4 SLC39A10 TMUB2 FST FLYWCH1 WDR12 SIRAL2 CASKIN2 EPB41L4B DVL2 EPCAM RPL3 TRMT2A CCDC137 MRFAP1 ITGA5 AHCY CARD10 PLBD2 NFATC2 GDI2 SPAST H4C15 RAB5B RBBP7 BCL9 ORAI1 AGAP3 TOX3 UBE2Q2 PRKACB WDR77 CTDSPL PER2 MARS2 SARDH PPP1R16A ARPC4 SH3TC1 SH3BGRL2 RTL8C MAP2K1 HOOK3 PIM3 CREB3L2 IGSF1 APMAP CTSZ TAF15 PLEKHM2 RPAP1 FADS1 CNNM1 MLLT3 STXBP2 POLQ TTL H1-4 TSPYL4 HMGB1 ICMT ELL TGFB1 ZSWIM8 ADD3 ZFP36L2 C5orf15 VEGFB PCSK1N ARL6IP6 APEX2 DMAC2 P3H3 CREB3L3 BRI3BP FAM89A DYNLL1 CHLSN WIPI2 SPOUT1 SAR1B GPC6 CNP IHH CST3 NAT8 CD7 SMAD6 SIX5 RNF31 ANGPTL3 CRY1 CEMIP2 FRAT1 DCAF10 GLUD1 NPLOC4 FRAT2 RFNG MTCH1 TMEM150A SSNA1 SDHAF1 SAYSD1 ACVR2A CHMP2A EED PUM2 TOMM70 DGAT1 SALL2 PTDSS2 TBC1D16 DYM F2R POLR3E ZNF777 ZC3H7B TRUB2 VTI1B DNAAF5 MYO9A CDH1 GFER UBA1 SLC25A29 ALDH5A1 PLEKHG2 ATP8B2 RCE1 SLC30A1 DAPK1 DGCR2 RNPS1 GCH1 NOTCH1 ING5 SNAPIN SEC16A FAM91A1 HMGN4 F2 DHX35 TMEM115 VDAC3 ZNF598 MDK XBP1 RAB4A BRWD1 TARDBP TRIM37 BMPR2 MGAT2 ZDHHC5 FSCN1 UGT8 AVPI1 DEPP1 AIMP2 EGLN1 CLEC2L AATF ECPAS KMT2B CRIM1 NT5C3A ESRP2 TENT2 COL5A2 VGLL4 TM4SF4 IGSF8 PCYT2 CDK5RAP2 PDE8A HTT FOXP4 NECTIN1 LRRC41 CDCA4 EEIG2 CRLS1 MIIP POLG TEAD3 TNFRSF12A CHCHD10 PPP2R5A CPT2 RDH14 TARS2 VDAC1 CDK6 FAHD1 PLEKHA8 SHANK3 CMAS CFL2 SYNRG C12orf57 ODC1 YLPM1 SRM FGF19 C2CD2 MAN2B1 SERPINB1 STK39 ATP13A1 SRSF1 INF2 TBC1D12 GLTP ENDOG EFHD2 EDEM3 AFG2B BRF2 A1CF RALA GPRC5C KHDRBS1 MAP2K2 EXOC8 USP22 PKMYT1 PMF1 LHFPL2 LRRFIP2 CDS1 DTD2 VIRMA TUFM SMO RNF187 SNRNP200 NLGN2 PHF12 SRC RPS17 CTSB OTULIN ZNF91 GNA12
Column: 41421_2021_337_MOESM7_ESM.xlsx-DEGs-gene_name
Caption: by HBV in RNA-seq and ribosome profiling, respectively (Supplementary Fig. S5b, and Data S6, **S7**)  Supplementary Data S7. DEGs list of ribosome profiling

Paper: PMC8560872
